Gene lists read by software from the paper's tables and supplementary files (Rummagene). Names were converted to human gene symbols, whatever the organism studied; row order is not kept.

Genes (22): ACVRL1, ALMS1, ANK2, DMD, FLNC, JUP, KCNE1, LDB3, MYBPC3, MYH6, NEBL, OBSL1, PKP2, RBM20, SCN5A, SLMAP, SMAD9, SPRED1, TNXB, TPM1, TRPM4, TTN
Column: jcm-10-01806.nxml--Affected_Gene
Caption: associations between genetic variants observed and diseases previously reported in literature are presented in **Table 3**  Characteristics of Victims of Sudden Cardiac Death with Autopsy Findings of Uncertain Significance. M, male. F, female. LVH, left ventricular hypertrophy. CA, coronary atherosclerosis. MF, myocardial fibrosis. WT, wild type. HCM, hypertrophic cardiomyopathy. DCM, dilated cardiomyopathy. LQTS, long QT syndrome. ACM, arrythmogenic cardiomyopathyWTSCN5ASLMAPTTNSPRED1JUP, NOTCH1, NPPA, PLEC y TTN.SMAD9ACVRL1ALMS1TNXBOBSL1ANK3, PLEC, SGCD, TNXB y TTN.MYH6DMDFLNCKCNE1NEBLJUPPKP2gen DSG2TPM1LDB3MYBPC3MYBPC3.RyR2RBM20ANK2TRPM4

Paper: PMC8122344
